Source: Rummagene, which extracts columns of genes from supplementary tables. Genes are given as human symbols even where the study used another organism, and not in the table's order.

Genes (20): ATF6 BBC3 BCL2 DDIT3 ERN1 GCLC GCLM GFAP HMOX1 HSPA5 IL6 MFN1 MFN2 NFKB1 NQO1 OPA1 PINK1 TNF UCP2 XBP1
Column: main.nxml--Primer
Caption: the housekeeping gene. Sequences of the primers used for real-time qPCR are available in **table S2**  Primers used in this studyTNF-aIL-1betaIL-6IL-8NF-kBiNOSGFAPIba-1PGC1aUCP2MFN1MFN2Drp1OPA1PINK1TfamNrf1Fis1Bcl-2Bcl-xlBaxCaspase3Caspase9PUMACHOPATF6GRP78XBP1ERN1Nrf2HO-1NQO1GCLCGCLMGapdh

Paper: PMC8487081
